Paper: PMC10175463
Gene lists read by software from the paper's tables and supplementary files (Rummagene). Names were converted to human gene symbols, whatever the organism studied; row order is not kept.

Column: 401_2023_2564_MOESM1_ESM.docx-7-Gene_Predictor
Caption: Supplementary file1 (DOCX 2517 KB)
Genes (5): PTPRC LGALS3 ITGAM SPP1 CD44

Column: 401_2023_2564_MOESM1_ESM.docx-7-Brain_Region
Caption: Supplementary file1 (DOCX 2517 KB)
Genes (6): ITGAM PTPRC CRYGD LGALS3 SPP1 CD44
